Gene lists read by software from the paper's tables and supplementary files (Rummagene). Names were converted to human gene symbols, whatever the organism studied; row order is not kept.

Genes (387): NSUN6, UTP20, OBI1, SEC14L1, ESF1, ZNF721, IRF2, THOC2, NUP37, EDEM3, CHST15, STAM2, SF3B3, GTF2H1, IDH1, IPO8, HYCC1, VPS41, SMARCAD1, S100PBP, PUS7L, SMC1A, PREPL, ZNF383, ATG2B, RPAP3, POLH, ARMCX3, DENND4C, EXOC1, NHLRC2, SEL1L, FUT8, EIF5B, STAT5B, TRAPPC11, SCARB2, CAB39, HSD17B4, MYO5A, SGK3, GBF1, MYCBP2, DCP1B, TMEM131, HSDL2, CDC23, HIBCH, KRCC1, RBBP4, HMBOX1, NEK7, NCAPD2, AQR, OPN3, ZNF217, RAD50, HOOK3, SYNRG, AKT3, RPF2, IWS1, BCL2L1, ZNF493, IGFBP5, CABLES1, INPP4A, KIAA0319L, GTF2I, TRIO, CDC6, PREB, NXPE3, LTN1, FCHSD2, ATP6V1C1, SRRM2, NUP107, TIMMDC1, PIBF1, SLC44A1, BTRC, RSPRY1, CHM, SRP54, NUP43, AARS1, MED23, AHCYL1, TAOK1, ATXN2, PDE7A, FBXO16, IBTK, BICD1, BPTF, ZBTB40, TRAPPC6B, RESF1, GOLPH3L, GCLC, CCDC117, GRAMD1C, FRYL, HECTD1, SLC35F5, DIPK1A, RNFT1, LBR, ZBTB38, TP53, NOL11, AP5M1, IPO11, DDIAS, TOP2B, PGM3, PARN, ZZZ3, GOPC, ZNF140, DNAJC3, RSBN1L, DARS2, NEMF, BMPR1A, ERCC5, EHHADH, USP28, COPB2, RNASEL, SESN3, ZNF275, SPG11, SETD5, LARP4B, BLZF1, DROSHA, MAPK9, SRBD1, ALG11, ARFIP1, SKIC3, CNOT1, NCOA3, ATP10D, TCEANC, BTN3A2, ZNF652, ZNF616, ACADM, KDM4A, MIS18BP1, EGR1, CYP1B1, MLEC, ZC3H6, RAB5B, ZKSCAN1, SYVN1, VPS35, TBP, WDR11, ACTR10, ENTPD4, ACAT1, RABEP1, ANKRD46, KTN1, USP33, ZNF570, TMEM165, AKAP12, ELP3, ERLEC1, FNDC3A, XPO1, PIK3R4, SEC24C, CREB1, PAPOLG, PHKB, RALGAPB, DPY19L4, PIKFYVE, TTC3, SETDB2, BBS10, ORC3, OMA1, BMP2K, MANEA, TFCP2, GOLGA4, TBCK, BRCC3, UBR2, PDK1, PIK3C2A, DCAF7, VCAN, SAMHD1, WDR89, HEATR5B, EPB41, LIMD1, SEC31A, NSL1, PSIP1, KLHL5, ETFDH, FBXL4, GTF2A1, FLNB, CHD9, ALDH18A1, EHBP1, CHAMP1, IDE, ERLIN1, TERF1, ZMYM4, ZMYM2, TLCD4, ASCC3, UFL1, SLC27A2, INTS2, SEC23B, CEPT1, KPNB1, STX7, USP6NL, ZNF518A, ZNF260, KITLG, XPO7, LYST, EPC1, SLC30A5, ZNF146, ZNF117, MTIF3, CPLANE1, USO1, UBE4B, TOP2A, SEC24A, NT5DC2, SLC26A2, GPR180, CEP97, TRMT1L, PAK2, ATF2, OSBPL3, CKAP5, CD9, ATG4C, KRIT1, ZNF675, CUL4A, RGL1, DEK, SLC33A1, RASA1, CASP8AP2, GLDC, EPS15, MAN1A1, ORC2, ABCC1, TMA16, TIMP2, GPR75-ASB3, PRIM1, LRIF1, RB1, SLC46A3, MIS12, ZDBF2, NAT10, GCC2, TRIP11, SACM1L, ZNF302, TMEM106B, SEL1L3, FADS1, APAF1, ZNF566, ANAPC7, FBH1, C2orf42, ATRX, PRIMPOL, TIAM1, TRAM2, NUCB2, STK38, HERC4, ZC3H13, MRPS31, MEGF9, ASXL2, ZNF322, DENND5B, CTSH, VTA1, TBC1D9, SOS1, DHX36, AGL, RIF1, SMC6, TMEM41B, TUBD1, CLCC1, ATP7A, ZNF680, ATP6V0A1, LARP1B, DDX17, HEATR5A, RTCA, CDC16, KNTC1, ITGA6, RAB30, PBRM1, AAAS, TOP1, CTR9, MGA, ASH2L, PIP4K2A, NFX1, ZFP62, METTL4, ARHGAP12, ARSA, CTC1, ZMYND8, QNG1, BORA, WDR36, GOLGA3, CPSF2, ZDHHC13, RFC1, NOC3L, BNIP3, TUT4, ZNF420, CYFIP2, ZNF780B, ATM, MSH2, AP3M1, DICER1, GOLGA5, HDAC2, SUCLA2, PTER, GEMIN5, ZMYM1, KLHL27, MINPP1, ZNF254, ABCD3, LARP4, PCMTD1, IFT38, EFCAB14, C10orf88, B4GALT1, PRRC2A, UFSP2, ZDHHC6, SEC23IP, APPBP2, CD81, FGD4, SLC44A2, CBX5, GFPT1, ROCK2
Column: 41388_2023_2675_MOESM1_ESM.docx-1-Gene_symbol
Caption: was used to lyse cells, and the cell lysate was divided into anti-YTHDF2, anti-IgG (**1**)  Supplementary information

Paper: PMC10181929
